Paper: PMC8750571
Source: Rummagene, which extracts columns of genes from supplementary tables. Genes are given as human symbols even where the study used another organism, and not in the table's order.

Column: cancers-14-00163.nxml--HGNC_Symbol; cancers-14-00163.nxml--Ensemble_ID
Caption: of the SLB panel, we selected the corresponding genes for inclusion in this study (**Table 1**)  Functional annotations of the 13 stroma-derived genes from the Stromal Liquid Biopsy panelENSG00000125730ENSG00000243649ENSG00000126759ENSG00000123838ENSG00000163737ENSG00000163736ENSG00000137801ENSG00000102265ENSG00000100604ENSG00000143369ENSG00000134339ENSG00000197249ENSG00000099937
Genes (13): C3, C4BPA, CFB, CFP, CHGA, ECM1, PF4, PPBP, SAA2, SERPINA1, SERPIND1, THBS1, TIMP1
